Paper: PMC4776238
Gene lists read by software from the paper's tables and supplementary files (Rummagene). Names were converted to human gene symbols, whatever the organism studied; row order is not kept.

Column: srep22338.nxml--Gene
Caption: concordance rate of 100% between the results of conventional platforms and NGS were archival (**Table 3**)  Concordance of targeted NGS with conventional platformsEGFRKRASPIK3CAROS1ALKRET–
Genes (6): PIK3CA, ALK, ROS1, KRAS, RET, EGFR
